Gene lists read by software from the paper's tables and supplementary files (Rummagene). Names were converted to human gene symbols, whatever the organism studied; row order is not kept.

Genes (1093): GAS2L1, TCTA, SLC5A1, FHDC1, DENND6A, CGN, SLC46A3, NLGN3, FSTL1, TMEM123, RASEF, AFF1, NHSL2, COX7A2, SERPINH1, NAP1L4, MGAT3, ACTR3B, AAK1, TSPAN7, HEYL, FANCM, LRRK2, ALDH3A2, CIAO2B, ZNF235, KLF2, CST6, PSMA7, COQ10B, PHLDB2, PDLIM2, RYR3, PPFIA3, RNASE12, HSPB6, ZNF827, SLC6A15, TSHZ1, NOM1, RBL2, DPP3, ETF1, STRBP, ACO2, FSTL4, KLHL29, UPK3B, PIK3R5, KLHL7, MT2A, NMT1, COX11, AKTIP, RUVBL1, ASCC2, MRAS, SCP2, SEC31A, OGDH, ACTR1A, OAZ1, KIF2A, RRAS, DHX15, RYR1, CD99L2, PXMP2, U2AF1, CSMD1, TIAL1, PSMC4, PEX6, S100A12, KCNJ11, PLOD1, LIX1, WASHC3, FHL1, PLAC8, SPATA7, MIF, SH3PXD2B, ATG14, HECW1, ZBTB47, NCDN, SLC25A36, RBM14, SLC18A2, GBF1, SLC23A1, TSHZ3, SLC25A3, KDM4B, SLC25A39, FUT2, ZNF667, NUDT6, HOOK2, S1PR1, HSPA4L, AK5, PKD2, VEGFC, SGCD, MT3, MOV10, DAB2IP, TBC1D31, RPN2, KLF10, GDPD2, CDH13, GRPEL1, GJB5, NDUFA5, NREP, OTUD1, ANGEL2, HNRNPM, COXFA4, ARHGEF19, SNX25, RFC5, DNAJC3, SLC37A1, MPP7, GPAM, VCP, TMED4, ABCA1, LMNA, TBC1D9, CASTOR1, GDE1, ACSL4, TMEM120A, NAA20, DCHS1, NPL, MCM7, DMPK, SMIM3, IRS1, SSR3, WEE1, C1QTNF2, SHF, NXPH3, ATP5IF1, BAG3, KIF23, KLHL15, HNRNPAB, TIMP2, PRKCE, FAM78A, TET1, EDF1, SLIRP, VNN1, PKHD1, MTMR10, ADAMTS1, EPN3, COL6A3, NDUFC2, TRIM68, XPNPEP1, SLC28A1, SLC1A3, BRAF, RELA, FBXL3, ARMC12, AMIGO1, OGT, RWDD3, SMS, MCRIP2, POR, SCN1A, MYRF, ANK1, FARSA, NR1D1, CCDC82, PSMA2, GAL3ST2, DCTPP1, TC2N, S100B, TBC1D30, FZD5, RNASE11, GLUL, GLI4, MYT1, TMEM258, CTTN, FLVCR2, SYNGR3, SIX4, YPEL3, DNAJC25, PANK3, TMEM117, CCDC7, ADRM1, TACR1, PDE3A, CHP1, SCML2, CBS, LAMTOR4, DACH1, IRS2, PIR, SEC24C, ALOX12, PDPN, INSR, TSC1, INPP5F, SPRYD3, CCND1, RASSF4, CAPN2, MSRB1, ARRB1, URB2, ABCA6, NCKAP5, ITGA7, DOLK, CEP152, TMC5, RFLNB, EZR, RIMKLB, POC1B, FHOD3, RNF220, CPEB3, SERINC2, PKM, RAB25, ATP6V0E1, SPDYC, SPIDR, ZBTB26, JMY, PIWIL1, SUPT3H, CLDN10, SEMA6D, MYADM, TUBB3, ACVR1B, FBLN1, HYOU1, CDR2, NEMP2, FBN2, CHMP4B, ZFYVE21, CTSC, TUBA8, FZD10, LTF, TMEM171, PLLP, S100A2, ZBTB7C, PRKAR2A, SURF4, GCC2, CRIM1, TUSC3, CYP2C18, SANBR, DERL1, STXBP2, FKBP9, SOX3, PITPNC1, MAK16, VSTM2A, PLBD2, CABLES1, STEAP3, FBXO44, PRDM1, APMAP, GYS1, NFKBIZ, EPAS1, UNC5D, XRCC3, TRIM59, PROM1, MANF, ETFB, MBTD1, GCNT3, NDUFA9, CREB3L4, COPG1, CDC37, CAPNS2, RBM47, ACADSB, FOXA2, ARAP3, GNA14, SRSF9, YBX3, SLC4A7, SLC1A4, POLR2E, TMEM106B, ITGA2, DLST, AGT, KRT8, HBP1, ANXA4, CARMIL3, ATP6V0D1, ACTN1, FOXRED2, PIK3IP1, KLF11, DNAH5, DPYSL2, RANGAP1, FOLR3, UQCRB, SFRP2, ASRGL1, UHRF1, MYO1A, ECHS1, LARGE1, JAG1, ABR, NCAM1, ZGRF1, NTN4, TET2, ZYX, ANXA9, TAF7, MID1, TLN2, SPOCK1, FGFR1, NIN, TLE5, SLC22A17, BIN1, ZFYVE26, PEX10, ADAMTS15, OTUB1, ACP5, SLC7A2, STAP2, MYCN, TCAF1, SLC38A2, KCND2, QRICH2, PRPF4, SERPINI1, GABRE, GSTM1, TRMT6, BASP1, LPCAT3, PAQR5, HEXIM1, NUDT13, EIF4A1, MAML3, AKAP8L, SRRT, KCNH3, ALG8, CCDC14, CDK2AP2, LOX, KCTD14, SYNE2, LMO2, DMXL2, TENT5C, PROX1, FER1L6, EPB41L4B, LTBP1, BMP2K, CFTR, GIPC1, TMSB10, SMAP2, TINAGL1, DENND4A, DGKA, DAPL1, SPRY1, KGD4, TSPAN1, DNALI1, ACSL3, TRPS1, HIGD1A, ABCF2, MAPRE1, PTGFRN, HSPA4, PRG3, LARP4, LETM1, EFNA1, CCDC28A, GUCY1B1, ITGB4, KCNH8, ACAA2, PPP1R9A, CCDC85B, RBMS2, ITGA6, PGM5, CAPZA2, LPAR1, PTPN11, PER3, STK39, TSKU, MTA2, MLXIPL, IGDCC4, LGALS3, AOX1, KDF1, NPEPPS, WFS1, GNG11, TIMP1, ARF1, PLEKHA5, ELOVL2, TRPM3, S100A8, KIAA2013, MOXD1, PPP2R1A, SELENBP1, ECT2L, ARPC4, NUDT16, RASSF10, OBSCN, SEMA3D, EIF4G1, PROB1, MGAT4B, SRSF6, RNF183, CD47, NR1D2, RHOB, GPR37, BCAT1, TSPAN2, ACSS1, SESN3, TIAM1, FOSL2, ARGLU1, PDGFC, SMKR1, SLC25A42, TPI1, EFNB2, SLC68A1, ACAD11, KLHDC10, MDM2, PGAM5, MRPL41, SHC1, CLDN4, SCAP, PPP5C, EXPH5, NDE1, CLK1, GJB3, PFN1, ABHD1, PPM1J, KAZN, TIAM2, GPCPD1, KCNMB2, L3MBTL1, SIK3, BLOC1S1, PTPRF, COA8, MIEN1, EPC2, NKD1, SEC61G, SEPHS2, PODN, EML3, SPDEF, MGAT2, TRIOBP, ENPP2, KIAA1328, SLC29A2, RHOC, PLA2G4B, VWA2, NOS2, L3MBTL2, BICDL1, SLC35B1, MAL, SMIM10, CFL1, EMILIN1, YPEL1, ADORA2B, SYNM, GFUS, ENDOU, BRD8, MPZL2, SLC67A1, CYCS, GDI1, STEAP4, SCEL, SMIM5, KAT6B, VCL, TP53I11, PEPD, ACTG1, TMPO, CSNK1D, RAD21L1, HS2ST1, SRP14, NTNG1, NES, HSPA9, PDE2A, RPS6KA1, PGD, CCN1, TGFA, SEC23IP, ADK, MARCHF2, LMNTD1, PLXDC2, HTATIP2, CDC14A, CXXC5, KIF12, SESTD1, NPC2, IRF6, PRICKLE2, DNAJC10, JAK1, ATP1A1, MAGI3, GM2A, SLITRK6, MITF, VAV2, PDLIM4, RNASE1, JMJD7, SGSM3, ST3GAL6, ATG9A, BDKRB2, GSTT2, SNRNP25, NGEF, CORO2A, FAT1, EREG, CASTOR2, ZBTB44, PALLD, CGREF1, SYVN1, SLC29A1, GRB7, POLR2A, SIK1, SLC39A8, OLFML2B, SNAP25, CHD3, CCT8, FLRT2, UBE2N, TOMM6, FREM2, TMEM63A, ABCB4, ENO1, SLC10A7, CEMIP2, IL20RA, GNMT, HSD11B2, GOT2, NEIL2, OSBPL6, MUC15, TNIK, ROM1, SERPINF1, FOXO4, RCAN2, SELENOP, IPO13, BTBD3, ZNF750, SCAND1, FNBP1, NIM1K, MRPS25, MTHFD1L, BBC3, OPTN, CHDH, DOCK9, EIF4A3, AMDHD2, PDZK1IP1, MCCC2, KANSL1L, MAP3K19, KDM6A, GRAMD1C, SDHC, KRT7, YWHAZ, EIF5A, CD82, GHR, NUDCD3, MAB21L3, PLA2G4F, LY6E, TUBA1B, MYO1B, PRRG3, MSH4, BUD23, GNB1, OFD1, PEG10, FAM107A, PPP1R10, DLGAP1, TPM4, ARL2, ZGPAT, ADAMTS6, GJB1, COX20, EHD1, ZFP36L2, TMEM71, TXN, TCEA3, G2E3, SIAE, WDFY3, STXBP1, ACY1, AGR3, TSLIG1, MXI1, ELOVL1, NFAT5, GNB2, PDAP1, TES, CUX2, ZBED3, ITGB8, ADAP2, ALG13, MTPN, MED4, OTOG, HS3ST1, TTC9, PDCD4, ABCC3, IMPACT, CAMK2B, SF3B1, DTX4, TAPBP, CCND3, ETFRF1, IDH3B, MMP28, PLCH1, TSPAN13, GALC, ORAI3, MEX3B, COPS3, MYBBP1A, DDX54, CACHD1, COPE, TGIF1, FBN1, PLA2G3, FABP3, PGM2L1, SUSD2, CDK3, EPHB1, CAPS, KCNE3, MPDZ, FIS1, ERBB3, MYO9A, ATP6V1F, ALDOA, CNNM3, SLC27A3, P4HA2, NEB, HSPA8, MT1E, USP5, ERGIC1, SLC3A2, ELOVL5, GPHN, PPP1R1B, FZD3, CRELD1, GPI, ZNF280D, DDIAS, DBI, FMO1, UQCRFS1, TMSB4X, KIF26B, SLC1A5, CHST4, DDX24, CYTIP, IER3, B4GALT6, HDHD2, CS, RET, HMGB3, MYL12B, HTRA1, PIP4P1, PBXIP1, CUBN, GAREM1, MAP3K5, GJB4, MTHFD2, SNTB2, ST8SIA4, SLF2, USP53, CACNA1A, TMEM50B, ELOVL6, HDAC9, SNRPD1, EGLN3, CTNNA1, FLNA, CCDC15, FRMD4A, ARF4, BTG2, BLOC1S3, WDR19, ACP3, NHP2, TTC3, PLSCR1, ZNF286A, CYSTM1, TGM2, PCYOX1, RADIL, DHCR24, WLS, PAXBP1, SIL1, SPCS3, RALGAPA2, GPC6, CAVIN1, CPT2, PTCH2, PALM3, SGCE, FBLN5, NWD1, MTBP, TSPYL2, DHRS4, GIPC2, DNASE1L1, BRCA1, ALPK3, RCAN1, SYNC, MAGI2, BCCIP, TARS1, SLC25A29, RICTOR, ALCAM, DDIT4, CDK19, IQGAP1, STAT3, TPD52L1, AP1B1, INPP5K, FAIM, PDE9A, ZFP36, PHB2, FADS2, PIEZO1, ASB3, RASGRF2, SLC20A1, PYROXD2, PRDX1, ABCC8, ACTB, MAT2A, AP1M1, CELSR2, EVI2A, CHST1, SMPX, HDAC5, DDAH2, ATP8A1, N4BP3, AMER1, WDR81, LINGO1, MIB2, TOP1, PTPRB, GADD45G, PNP, ARHGEF16, AP3B2, TBATA, DHX40, PDXDC1, NYNRIN, ETHE1, PEAK1, FNIP1, PHF10, HMCN1, ZKSCAN1, XPR1, B3GNT8, SCN3A, ITGB2, NSDHL, FANCC, CDK5RAP2, TCAF2, WASF2, FAM3C, SYT7, TST, PTPRU, AGTR1, NUDT15, AP3M1, SLC25A4, NRG2, NUTF2, RAPGEF3, SLC12A1, PCDH19, TCP11L2, PLEKHG6, HEXIM2, NAA60, PFKFB3, PRPF39, BSG, EMCN, SEMA6A, GPR157, RBMS3, SF3B5, KLC4, CELA1, MVB12B, KLC2, ATP2A3, DAAM2, UACA, PDLIM1, DNAH8, ASPHD2, CD59, PLIN3, AKAP12, FBXO32, PARP8, MMP23B, GIPR, TNS2, CACNA1G, CAV1, MYOF, PLCG2, FGD6, PSMC5, FUS, FAM43A, NAALADL2, ARHGAP24, CCDC68, CDC42, CTSK, HES6, RASSF3, PLEKHH2, CHPT1, RGSL1, SMAD3, CLIP2, ERLIN1, EIF2AK4, EMID1, FIGN, NCEH1, SLC30A4, USP44, UAP1, USP20, CLIP4, RBM5, COPA, C5AR2, TFRC, CNTFR, MTMR1, BAZ2A, SOX5, RB1CC1, RRBP1, PMVK, FBXO2, NRG3, DYNC1LI1, LAMB3, ST3GAL4, REXO2, MSH6, MACROH2A1, CAPNS1, PYGL, ARHGAP26, PHACTR2, ARAF, MCTP1, SLC12A4, CCDC136, PSEN2, PSMD1, NRCAM, ITGB3, ZC3H6, KIRREL1, BCAS3, CAPZA1, ITGB5, TANC2, NADK, PPEF2, PRDX6, NEURL1, SIMC1, STOX1, ALDH18A1, SLC7A5, RPS6KA5, RHOBTB3, INTS8, ODC1, TMEM243, SNPH, GALNT4, FHOD1, SAE1, MBOAT1, EMB, MKNK1, ADAMTS16, ELP4, N4BP2L1, PMM2, GRIN2A, SLC50A1, RTN4RL1, TIPARP, STRN, SLC5A6, GPR19, CREBRF, RAD54L, DHRS3, ARL4A, GADD45B, UROD, LTBP2, PFDN2, DAB1, ARHGDIA, ABCA3, FGFRL1, OLFML2A, PLD1, NACC1, MYO18A, PLSCR4, KLHDC4, FAM167A, KLHL24, GALNT10, SMOC1, FMOD, MEA1, TOX, CPAMD8, CLEC4E, PLA2G4D, GRK3, AGMO, PNPO, SVOPL, ARPC5L, GRAMD1A, JAK3, ACSS3, HIF1A, METTL9, MYLK3, SULT1A1, CORO1C, ERBB4, ITM2B, ACAP3, HCCS
Column: 12864_2019_5616_MOESM3_ESM.xlsx-ipsi_vs_contra_in_NL-Unnamed_0
Caption: A total of 258**3**  Table S3. Exhaustive and top-20 lists of up- and down-regulated genes in ipsilateral vs. contralateral isthmus in post-partum lactating (L), non-lactating (NL) cows and heifers (H) on Day 3 of the estrous cycle. Lists of associated Gene Ontology (GO) terms are provided for all comparisons. The Biological Process (BP) and Kyoto Encyclopedia of Genes and Genomes (KEGG) pathways/compounds shared between the three groups are also provided. (XLSX 603 kb)

Genes (34): SLC25A29, TIAM2, FHOD3, GHR, LTF, DMPK, PLOD1, S100A8, JAK3, DGKA, TACR1, DAB1, TP53I11, CDH13, CACNA1G, KCNJ11, SFRP2, ANXA9, CARMIL3, RET, MT3, NRCAM, DHRS4, SEMA3D, CAMK2B, PIWIL1, ACY1, GADD45G, FMO1, SLC7A5, STEAP4, CLDN10, MUC15, PCDH19
Column: 12864_2019_5616_MOESM3_ESM.xlsx-top20_ispi_vs_contra_in_NL-Unnamed_1; 12864_2019_5616_MOESM3_ESM.xlsx-top20_ispi_vs_contra_in_NL-Unnamed_10

Genes (1683): CNDP1, EMID1, TMEM132A, SAP18, DAP, TOB1, SLC1A4, URI1, HMGN5, STOML3, DDX5, DHCR7, MANF, FANCM, RFC5, WNT9B, UBA1, RETREG2, KCNMB2, SLC39A10, TIMM23, SMS, SERPINI1, CBS, COX17, FAM81B, FBXO44, ZNF248, SPDYC, GOLGA3, CACHD1, NQO1, GOT1, TM9SF3, NME9, WLS, CCNI, THAP2, USP5, DMPK, PLAG1, MYRIP, RTN4, QRFPR, SCEL, DHRS4, TTC7B, UHRF1, ANXA3, GMPPB, ZNF84, BMPR1B, ACSS3, SMIM15, ZFP62, FBXO32, SLC44A3, RET, ADAM9, ADAMTS6, PES1, ACTN1, ERLIN1, REXO2, ATAD3A, TST, CERS6, SPDEF, TSG101, HDAC9, MANSC1, RADIL, NFAT5, BAIAP2L1, CACNA1A, ERBB3, MICOS10, HMGCR, PGAM1, MDH1, MFGE8, SAE1, RPS19BP1, SLC7A5, GNB1, CARS1, ATP6V0A4, TCEA3, CWC15, KLHL24, MAPK13, HMGN2, MALT1, NRCAM, NEB, CCDC22, PLIN3, PPIL1, ABCA7, SGK1, EIF1AX, DOLPP1, GJB5, CAPNS1, SRSF10, FGD6, DERL2, MAN2A1, ARPC2, POLR2E, PSMD6, UBE2L3, ANXA5, ZBTB5, NXNL2, TOMM6, COL23A1, MAST3, MXRA7, PSMC4, ATP5PD, ELOVL1, TMTC1, NEK6, RNF38, ZNF862, ZNF23, ERBB4, STT3A, UBE4B, TMEM64, SEC61G, SLC2A1, OBSCN, FBXO30, ANG, TMX2, MYO7A, CYB5R3, HSPA5, CYLD, FOLR3, ATP6V1F, TCF7, PSMD14, LAMTOR1, DYNLRB1, CLIC1, GPI, BRD8, ARHGDIA, ATP6V1E1, AR, PTK2B, CACUL1, YPEL1, CRIM1, SACK1H, KRT80, BRAF, EZR, TXN, COPB2, LGALS3, NDUFV3, CPAMD8, SUSD2, SNU13, ETF1, RYR3, ENO1, SHISA5, RPS27L, RHOC, BPIFB1, DERL1, TGFA, DHX40, CRAMP1, CUBN, SH3BGRL, SCN1A, ANXA4, NDUFS3, TSPOAP1, SUCLG1, CCDC68, SUOX, SMAD3, WIPF1, SYNE1, CLIP3, MAP3K20, PARVA, GNPNAT1, CLDN7, SRXN1, FBXO2, PLEKHA1, ERN2, AAR2, SRRM2, ATP6V1G1, RSPH1, COPS3, MAP3K6, CA9, PGAM5, ROBO1, LRP2, STK35, TFG, NCDN, MIEN1, TP53INP2, PSMB2, DNAH5, NPAS3, DHRS1, ACTL6A, NOSTRIN, VEZF1, MPHOSPH6, E2F5, UBE2D4, CYB561, PSAT1, KRT19, TMED9, ADK, FURIN, TPD52L1, METTL21A, PSMA3, OLFML2A, STUB1, MGAT2, ZNF18, CUTA, SCYL3, MRPL19, B4GALT6, PSMB5, ATP5PO, ARGLU1, ADGRA3, SIL1, TIMP1, PARP8, RILPL1, PEPD, ADGRG6, MDK, CAV1, YME1L1, N4BP1, PGM5, GPR153, SLC25A39, PSMA2, SLC18A2, GUK1, CDK11B, CENPI, CFP, CCDC82, KIAA2013, RORC, COX5A, ERP44, PGAP6, TXNRD3, NFATC2, FRMD4A, VARS1, CAPZA1, ANAPC4, CYP27A1, TRIP11, KIF20B, LARP1, KRT8, NASP, GJB1, ECHDC3, SLIRP, EIF5B, TSPAN7, ZNF154, NAA20, PDPR, AMOTL2, SLC5A1, PGR, NAPRT, HSPA4L, KRT9, ATP11A, CYP2C18, H2BC13, MARF1, LAMB3, USO1, SHTN1, GDI1, BTF3L4, GDE1, CDR2L, CCT8, PFDN1, SND1, FIBP, LMAN1, FZD3, ECI2, AP1M2, ODC1, SPINK13, SWAP70, SERINC2, ZC3H6, BCCIP, NDUFS4, MFSD1, ALK, MTHFD1L, ALG13, ASRGL1, BROX, HOXC5, ADGRG2, UQCRFS1, WEE1, KIAA1958, PGAP4, LINGO1, TINAGL1, ERH, BAIAP2L2, MBD5, GRB7, MRPL15, LARGE1, GNAI2, SH3BGRL3, UFSP2, HYPK, INO80D, ARHGAP27, RASGRF2, PCCB, FHL1, FAM193B, MYBBP1A, CCDC137, COL6A3, SUV39H2, OST4, PMM2, GPX4, DNAJC5, CDH13, PHLPP2, DNAJC10, ARL6IP5, NPNT, RARG, CES4A, PLLP, NRDE2, AGT, NSDHL, EIF3I, HYOU1, MRPL57, SYNC, JMY, SVOPL, COL22A1, AFG2B, MACROH2A1, NIBAN2, CORO2A, ETAA1, PMPCA, GYS1, TNRC6A, POLR2G, PLIN2, GOLGA4, METAP2, FLRT2, AMER1, CABYR, MDM4, DDOST, ZFYVE21, ZNF106, MYLK3, SHANK1, AGR3, TUBA1A, MOV10, ECHDC1, S100A10, PRSS23, PTMA, PLA2G4D, YBX1, LMNA, DAGLB, ANAPC15, SLC37A1, SEMA5A, CFL1, NR1D2, TMPO, ORMDL2, TRIM24, TSPAN13, CREB3L4, ERP29, CCSAP, NSF, SSB, RAD23A, STAG1, ITGA6, CRTC3, ATAD2B, SLC25A4, DBN1, SAV1, NEURL1, LDHB, TFF3, FDX1, HIBADH, ABHD14B, VDAC2, NAPB, TXNDC17, ATP6V1D, ZC3H15, ARCN1, CTTN, DGKE, NOL7, ALDH3A2, PLEKHH2, OAZ1, DNAJC11, ZNF318, GRK3, TNS3, BCL7A, PRKCI, CREBRF, RPL22L1, PRMT5, HES4, PSMC2, ODAD3, KPNA2, LIFR, MYH7B, DYRK1A, ZFPL1, MOGS, PRRG3, SH3D19, MLXIPL, DOCK6, LAP3, SIRT1, OGFOD3, ZFP57, PBXIP1, OGDH, ARPC5L, KDR, TNK2, KIF26B, MAP7D3, SLC17A9, BCKDHB, BCAM, MIB2, CYP51A1, DPM3, SNRPD1, BTC, ALPK3, COX5B, KDM6A, ACP5, PHB1, SGSM3, HNRNPM, SMARCB1, RBMS3, INO80C, NDUFV1, CYC1, NDUFA5, CMAS, TUFM, TRAIP, MISP, MTCH1, SMAD1, NPL, TXNDC9, RUFY3, ZNF585A, UQCRB, MMUT, NIFK, HEXIM1, NRTN, SURF1, CTSL, PPP1R1B, MVB12A, ENPP2, NDUFS5, SPCS1, SLC31A2, ROCK1, CLSTN1, BCL6, CYP4B1, LRRK1, MLLT6, COL27A1, MET, ATP6V1H, SF3B1, KLF10, UFM1, TBL1XR1, EIF2S2, RHBDD3, SGCD, SGSM1, BOLA3, PLBD2, RBMS2, ABCC3, APRT, SLC10A5, COPA, MYO9A, HNRNPA3, PCSK6, CHMP4B, NAALADL2, TAF7, CLDN1, FBLN5, RFLNB, MTCL2, PGD, PURG, NTNG1, RB1CC1, HSPA8, HECTD2, SERPINH1, SOWAHC, NDP, ATP5IF1, CACNA1G, CCDC93, MMP28, NR1D1, FKBP9, PAK4, AHSA1, ST3GAL4, TXNRD1, PPM1M, RPAP2, PLAC8, RBM42, TMED2, MYCN, SURF4, PPP1R9A, MYO6, ATP5F1B, RAB11FIP4, PACSIN2, TSTD1, HSD11B2, TTLL10, SFTA2, GPRASP1, CEP68, BLOC1S1, PRR13, MUC15, HHAT, ITGB4, DNAJB11, AK6, TCF4, OTUB1, GINM1, CCT6A, GNA14, PDK4, TTLL7, EDAR, PTPN14, PPP1CB, SNX30, ABTB3, DBI, TUBA1B, CNPY3, ATIC, ACAA2, PRRC1, OCIAD1, TCAF2, IGDCC4, TIMP2, ZMAT1, TUBB3, CCT5, PSMG2, CCDC28A, SLC25A37, STK17B, IFNAR1, MAGEF1, ACTN4, ABI3BP, MMD2, TPM4, PHB2, LARGE2, DDIT4, NT5C3B, UBE2N, SCOC, SLC6A15, UQCRC1, HSD17B11, MAK, PRDX1, ELMO1, RRAS, SLC25A11, APOE, PPP2R5C, ZDHHC9, MBTD1, CCNG1, NHSL2, GNG11, ABCC8, AASDHPPT, NKD1, RUVBL1, ZNF750, MCL1, HEATR6, TMBIM4, AIFM1, ACSL4, PKM, SORBS2, ANXA11, SNRNP25, MCF2L2, LPAR1, EWSR1, ADIRF, NUDT6, GPATCH8, TPI1, FRY, RAB10, NAP1L4, CREG1, PDE4D, SIMC1, OSTC, EPB41L2, CSRNP2, COPZ1, SAMD8, CENPB, ST3GAL6, CAT, PLEKHA5, SAMD11, ABCF2, CCT7, LMO7, ITGB8, DLD, AMDHD2, PLEKHS1, BCLAF1, DRAP1, ZKSCAN1, JMJD1C, TM7SF2, ANKS6, FGFR2, SLC48A1, AMIGO1, PSMA1, CDON, TMC5, MYNN, LTBP3, CFTR, ANAPC5, UFC1, ELOVL5, SLC38A2, BAG3, ITGB5, GAS2L1, GALC, MARVELD3, LRP1, PDLIM1, SLC16A2, DPM1, RNASE12, PDZD11, SLC9D1, RESF1, WDR25, UBB, FEM1C, MIF, FDFT1, CHTOP, RBM7, MEAK7, IK, NIM1K, LIG1, PC, CCDC14, TSKU, SLC38A9, TAPBP, CLK1, TXNIP, URM1, DOCK3, DMAP1, DNAJC3, COX11, DDT, TMED4, MTMR3, ANK1, RAD1, SLC35D1, MMRN2, TRMT13, DLAT, CRYBG3, SLC28A1, CRYZ, RHOB, LAMA2, ECE2, MAK16, CAMK2B, MRPL27, SLC22A5, DNASE1L1, PITHD1, TUBA4A, CHRDL1, SNF8, CLIP2, HIP1, TMED7, COX6A1, RNF19A, ABHD1, LMAN2, SUMF1, RPA3, TM9SF2, ITGA7, TGIF1, CLDN4, YWHAZ, GREB1, RWDD1, HARS1, UGGT1, COL11A2, EMC1, CCDC33, PARP14, WDR19, DNAJB9, SYVN1, ZNF395, KALRN, STOML2, HDLBP, CTDSP2, PARD6G, PNRC2, PRDX6, SEMA6A, STXBP2, RARRES2, SPRYD3, GANAB, IRS1, MBD4, SPRY1, CDK2AP2, CLDND1, FKBP3, AKTIP, SDHB, RNF181, FKBP2, NHP2, ZFP36L2, SLC31A1, NDUFB3, PEAK1, CDC42, TMSB4X, RAN, MSMO1, BMF, PSMA7, WFDC2, SLC6A17, FOLR1, NR3C2, SLC4A7, MRPL49, SUPT4H1, ATP5PB, CD320, ABCB8, UBA5, EIF4A1, DBP, ZNF605, NLGN3, SSH1, TNFSF13, BIN1, KATNB1, DNM1L, SHANK2, PDIA3, NDUFS8, VNN1, TRIOBP, RBM48, PROSER2, ITM2B, DBNL, PLOD2, NDUFB8, SFRP2, BMS1, RMND5B, SCUBE3, RRM2B, FNIP1, DPCD, GLUD1, TMIE, MBTPS2, ARHGEF19, RCOR2, ITGA2, PNKD, SYT7, GFUS, IVD, PFKL, EPS8L1, PCNX1, CYP20A1, RNF11, CCSER1, KLHL29, MAP4K3, RAB11B, CUL4A, CRTAP, SRSF9, NDUFA3, RPRD2, CD47, TACR1, MLXIP, DENND4A, TRAPPC5, RABL3, GCNT3, PER3, NDUFS7, CAPZA2, KRT7, CLEC3B, ACSL1, GOT2, TBC1D4, MRPL54, PHPT1, CIB1, SMIM8, INTS8, VPS45, YWHAB, PNO1, BRMS1, GRIK5, ACE, FOXO4, PSD3, NDUFB7, ASCC2, ACTR3, NTN4, DPM2, KIF23, ACTR1A, ATP5MF, SGK2, LMNTD1, KBTBD4, BPIFA1, FREM2, GPC6, STAP2, ITPR3, CLCN7, TJP1, ATG14, PSMB7, MTURN, GTPBP4, EOGT, IFNGR2, DAAM2, ACO2, RGS9, SCN9A, JAK3, PSMC5, DCHS1, SCP2, CLDN10, H2BC21, SMPX, VCL, HECW1, H1-4, RHOF, SYNE2, MESD, NDUFC2, FAM181B, IGF2BP2, TMEM54, MID1IP1, AKR1B1, PCGF2, ASB3, FGF2, CD9, TUBD1, PGM3, UBE2D3, YWHAE, SLC25A36, VPS29, LSM7, ZNF592, RNASE4, AP1S2, DDIT4L, CTNNAL1, ADIPOR2, WDR81, CPSF6, PKD2, KCNH8, GOLGA2, ATP5PF, GM2A, S100A8, NTAN1, ACTR2, TUBB, CYP7B1, PTPRF, TBC1D30, RASGRP1, LIMCH1, ZNF286A, HTR4, ITGA1, RAD54L, ABHD4, ZBTB18, CPEB3, SQLE, MACF1, HNRNPH2, FZD7, PRKCE, INSR, EPB41L4A, ABCA3, PPP1R37, IDI1, NFE2L2, ATF6, LBH, ARHGEF10, PDHB, UTP14A, RBL2, PAPOLB, ILF2, HOXC4, PAQR5, RABGAP1, PEX10, MORF4L2, PCF11, RAB25, MAGED1, ADAM22, JAG1, PHF1, PIAS1, SLC26A2, SLITRK6, SLC67A1, GALE, G3BP1, NCMAP, NOAZFP, SPHKAP, ARAF, TMEM50B, CHPT1, ARF1, HM13, LRRC58, MPND, ARF6, EIF4A3, CASP8AP2, MAP3K1, HIPK3, CCT3, GSN, NEDD9, PRELID3A, DPP3, ACSM1, MYL12B, TMBIM1, MIA2, PPP1CA, MEA1, UBQLN4, NCAM1, AGTR1, NUDC, PLXNA2, MYL6, ALDOA, TOR1B, CD99L2, RAB22A, LNX2, CA10, NDUFA2, LTBP1, TOR1A, SDHC, RBM3, PSMD2, DNAJA1, CSNK2A1, RASSF4, CDK2, COX4I1, MMADHC, MAL, SLC3A2, ATP5MK, TMEM213, GEM, SULT1A1, ACVR2A, PLD1, KRT18, SELENOP, TSLIG3A, PFDN2, SRP14, FRAS1, ANKRD6, TCP1, LATS2, AMHR2, SLC29A2, RANBP1, MED25, GSTP1, FLYWCH1, MZB1, GALNT10, PMVK, POLR2A, FASN, TRMT10C, TJP3, SLC23A1, NDUFA8, NFASC, ZSWIM3, ZGRF1, NXPE3, TGOLN2, COMMD6, TLR6, KLF11, TNRC6C, ZNF239, MYO1A, SMG6, RAMAC, TGIF2, ACADSB, RNFT1, CD109, ZGPAT, ZNF667, HNRNPAB, GBP4, GART, WASHC3, CHCHD10, VPS25, COX18, LSM6, GADD45G, NMT1, ATP5MC1, ABCA5, MYC, SERF2, ZHX3, AAMP, MYL12A, CYBRD1, HERC1, RDX, MYH9, SMDT1, SDK1, SRRT, NECTIN3, CGREF1, FAM151B, CCDC47, PSMA5, LAMTOR5, DYNC1H1, AJUBA, HSPA9, SLC25A29, UCK1, ARFIP2, VCP, ARF4, FKBP1A, POU2F1, ALDOC, NUTF2, MYADM, SNX25, WDR83OS, COA8, CA5B, VAMP3, EIF3D, PRXL2B, ARL14EP, RPN2, SVIL, GAL3ST2, FBRSL1, SCNN1A, LIN9, CDC14A, NME2, PDE9A, TRAK1, IRS2, NCBP2, WARS1, PLA2G4B, TMEM71, ETFB, TMEM120A, SNX3, ACTB, PGM2L1, MSH4, TRPV6, COA3, PLCG2, FERMT1, GCAT, OGA, TMEM178A, TUBGCP5, LFNG, COPG1, CYFIP2, PTPRB, PIM1, GNMT, ELOVL7, PLEKHB1, SPATA21, MRPL18, CCSER2, SLC35B1, PHACTR2, PDGFC, CYCS, DAD1, CCND1, OPA1, FLNA, HSPA4, CCDC86, ATP6V0D1, HNRNPA2B1, NDUFA13, KGD4, ACAA1, SCRN1, PLA2G3, SLC1A5, EXPH5, BUD23, GORASP2, ATOX1, TXNL1, TMSB10, SORT1, PKHD1, COXFA4, ECT2L, CNPY2, ZBTB7C, ABCA1, CFAP251, PHLDB2, SDCBP2, NUDCD3, CITED4, ACADVL, RANGAP1, SEL1L3, CTSC, ATXN1L, MTMR10, COPB1, SRCIN1, PSMD1, NEMP1, LARP4, CCND2, GJB3, ARPC4, AKT3, PPP1R3G, LRRC23, MAST2, PPIB, JMJD8, SNAP25, HIPK1, ZNF280D, ARID4B, GFPT1, SERPINA1, SERINC3, ACY1, TUSC3, TET2, NEBL, CLUH, CNNM3, TMEM9B, ROBO2, DGKA, RAPGEF3, TRPM4, NDUFB5, UXS1, FGFRL1, UBL4A, ATP8A1, COPE, KLHL22, ULK1, TMA7, MAGEH1, CTSK, CRLF1, RAB29, MID1, ESRRG, PDS5B, EPHB1, GFAP, TLN2, WDFY3, REV3L, MFAP1, DCPS, CSK, NDE1, HIRIP3, FAM204A, CREBBP, REST, PUM2, SDC1, ENPP5, POMP, UBAP2L, SMIM5, ZNF529, ADPRH, ARHGAP19, HSPD1, OTUD1, FTSJ3, YWHAQ, FDPS, NDUFA6, EIF3J, TAF6, OGT, CTNNA1, DNAJA4, SNRPF, GHR, PRKD3, ZBTB44, COX7A2, EBP, ZCCHC14, B3GNT8, PAPLN, POC1B, USP24, ESRRA, GPS1, GPX8, CDC37, G6PC3, ARL2, TOR3A, ANXA1, ZNF521, LIX1, TCP11L2, NPEPPS, RALGAPA2, HMGCS1, ROPN1L, TSC1, EMG1, CAPN1, PARK7, ZNF704, ATP1B2, ABCF1, DCXR, GPCPD1, SMARCC2, CISD1, AKAP8L, ZNRF2, ARPC3, CD82, G2E3, LTF, RMND5A, ZMYM3, DDX23, VEGFC, SLC33A1, HSD17B10, PPAN, CCDC18, ARHGEF6, DKK3, MIER3, PDLIM4, SNRPD2, DCDC2B, EZH1, LTV1, ARL1, GSTM1, PDZK1IP1, CLK3, SMARCA4, ITPR1, EIF3E, GUCY1B1, BSG, TMCC3, DPP10, RBCK1, GTF3C4, CDK5RAP2, TOMM40L, MICAL2, ALDH18A1, CD63, SNRPG, PRDM10, GNB2, KDM6B, OMG, CHMP2A, HCCS, EIF6, TPM1, TMEM171, ACVR1B, PTCH2, L3MBTL1, GJB4, AP1B1, NUCB2, S100A2, NFKBIZ, SLC25A17, IMMT, NOD2, PRLR, ECHDC2, MRPL41, DNAL4, TXN2, ATXN7, RIPK2, POLR2F, ATP1A1, KSR2, RNF183, TJP2, PFN1, KLF2, MOBP, ROPN1, DCTPP1, LSS, MOXD1, PGLS, DAB1, ARFGAP1, NACC1, SPON2, TSC22D2, ESR1, DCTN5, KHK, CPT1C, RNF187, ECHS1, PHETA2, AGO4, VAV2, RRBP1, WFS1, BACH1, TECR, COX8A, ZNF292, HMGB3, CNTROB, CCND3, ZBTB25, NEK11, BLOC1S5, TNIK, AARS1, PNP, TRIM28, MMRN1, BNIP2, CALM1, CC2D2B, LDLR, CNDP2, ST14, USP28, RBBP4, RHOA, PRPF4, ELOVL6, HECA, RAB4B, KNSTRN, KIF12, TMEM14C, LPCAT3, CAPS, PSMA6, TNS1, MPC1, EPN3, TNFRSF19, TLE5, RYR1, PPM1G, DHX57, EIF5A, PXMP2, ANXA2, WWP2, LRRC69, TTC3, TET1, ZFP82, CTSF, ESRP1, OSBPL1A, H2BC3, GSPT1, PSMD7, LETM1, GOLM1, S100A11, PAF1, KDM3A, CEP192, DHCR24, PRG3, TLE3, ECM2, TC2N, ALG2, PWWP2A, UAP1, EPB41L4B, PIK3IP1, NPTN, KDELR2, CFDP1, TBKBP1, SESN3, TYMS, DTWD2, GAREM1, ATP6V0C, PREX2, TSR3, ALKBH7, CARD6, PCMTD2, LY6E, MATN1, ZNF513, POU6F1, CCNI2, PDXDC1, YTHDF1, TIAM2, AP1M1, ZFP30, TTC33, MGAT3, AFMID, PTGFRN, EIF4G1, DPYSL2, ERGIC1, MT3, FABP3, NIN, PITPNC1, SHC1, CCT2, TGM2, PLA2G6, SMKR1, NFS1, PHLDA2, RCOR3, LEO1, SLC2A13, P4HB, KANSL1L, ATP5F1A, PRDX2, ADIPOR1, MLEC, SHROOM1, MORF4L1, TAGLN2, OPTN, ZNF598, CFAP36, EIF4G3, FAM3A, FUT8, GRIN2A, FBN1, ANTXR1, XRCC3, PDAP1, RGS11, TFRC, IZUMO4, CATSPERD, PPP5C, TERF2IP, SPAG7, SELENOS, PPIA, ENDOU, RPS6KB2, OSBPL6, GCNA, ZFYVE26, ITFG1, PLEKHA7, TWF1, RPP40, GSTT2, NDUFA11, NDUFA7, EMC7, TCTA, CRELD1, OSBPL3, CALR, TSHZ2, IGF1R, STEAP4, ASTN2, MAP3K5, TTC39C, TMEM63A, F2RL1, IAH1, SAR1A, EYA3, RAB5C, KRT17, LRRC59
Column: 12864_2019_5616_MOESM3_ESM.xlsx-ipsi_vs_contra_in_H-Unnamed_0

Genes (34): TUBB3, PER3, SEMA5A, SMPX, PDZK1IP1, ABCC8, GADD45G, DMPK, SUSD2, RARRES2, CDH13, PLA2G4B, FOLR3, SLC25A29, KLF11, TINAGL1, MYO1A, AGT, NKD1, OBSCN, GHR, PPP1R1B, GJB4, ACP5, COL22A1, VNN1, TGM2, LTBP1, AGR3, ACY1, ERBB4, S100A2, SLC67A1, SLC6A15
Column: 12864_2019_5616_MOESM3_ESM.xlsx-top20_ipsi_vs_contra_in_H-Unnamed_1

Genes (299): OGT, GJB4, CD82, PDE2A, GSTT2, CYB5B, RORC, IMMT, CAPNS1, CYCS, AMDHD2, GHR, GM2A, TLE5, KAZN, SLC3A2, LAMA3, TM7SF2, EDF1, GYS1, ATP5PF, TSPAN7, INKA2, GPI, TMEM63A, SNRNP25, ZKSCAN1, NAA20, OGDH, RRBP1, MT2A, CRIPTO, AIG1, BPIFB1, H2AC25, REV3L, GLUD1, PACSIN1, SLC23A1, ADCY7, ARHGEF10, CEP85L, ARAF, UQCRB, TIAM2, CDK3, NDUFA6, CREB3L4, DOLPP1, PDZK1IP1, ATP6V1F, PSMA1, TIMP1, ACY1, SMO, ANAPC15, KLF11, COA8, SLC38A2, CCNI, FABP3, ROBO2, TXNDC17, ERBB4, MATN4, SLC67A1, NDUFB6, SUSD2, PRRG3, ARL2, PIEZO2, SLC31A2, RTL8C, LDLR, CAPN1, SEMA6D, CYP27A1, BACH2, SULT1A1, NHP2, EIF5A, POLR2E, BASP1, CFL1, FAH, MRPL48, ATRNL1, XAF1, NCKAP5, MCCC1, TMSB4X, PLCB1, PSMD14, P2RY2, SEC61G, FLVCR1, DHRS1, TSKU, ZGRF1, NME2, FAM107A, SCP2, CAMK2B, RFC5, HMGCS1, ALDOA, PPP5C, AGT, CCDC82, ITGB4, ZMIZ1, UAP1, DBI, GALNT10, PDE12, CYSTM1, SRP14, ABHD1, TMED4, HMGB3, COX5B, FKBP15, SVIL, PGD, CDC14A, TFF3, SLC13A5, LINGO1, YWHAZ, RETREG2, PTGFRN, CNDP1, TXNIP, SPATS2L, LTBP2, LIFR, ACSL4, COX8A, IGDCC4, BSG, NXPH3, PTCH2, GOT2, SLC37A1, CGREF1, COQ8A, NDRG4, KIAA2013, ZBTB7C, PRRC1, IRS1, TPBG, PSEN2, MIEN1, CLDN11, ADAMTSL1, S100A4, ADIRF, N4BP2L1, SLC25A29, ACADSB, DYNC1LI1, LRP1, KLF10, COA3, TM9SF3, CAVIN1, OST4, PANK3, NPL, LAMA1, PGAP6, GNG11, CD99L2, CCSAP, ARHGDIA, NEK6, MYO1A, RAB1A, KCNMB2, MYADM, SLC43A3, GFUS, RALGAPA2, IRS2, CDK2AP2, SYVN1, PBXIP1, DHRS4, FBLN5, PFN1, GAL3ST2, MIF, SLC25A36, DCHS1, AKAP8L, DENND6A, PLEKHH2, FLVCR2, ERGIC1, CLDN10, POR, CNNM3, SLC31A1, CCSER1, PLOD1, SELENOS, GREB1, S100A2, ALPK3, TUBA1B, ABCA1, SLC25A10, SMS, TFG, MGAT3, RTN4RL2, CCNG1, TINAGL1, ENO1, COX6A1, NDUFC2, PLIN3, SYNPO, PGR, DHCR24, PNP, OLFML2A, ADAM9, MCF2L2, MICOS10, ST3GAL6, UHRF1, PHB2, NDUFA3, PRPF4, RAB29, SIMC1, LTBP1, PLSCR4, PLEKHS1, AIFM1, MYO7A, SPDEF, ODC1, LRIG1, TOMM6, FBXO32, NDUFB9, FNIP1, FUT6, SNX30, TFRC, CORIN, NR1D2, GAS2L1, RNASE4, GSN, ZFP36L2, IVD, BUD23, BAG3, SNRPD1, NDUFA13, PRLR, ACP5, ACSS3, ANG, OBSCN, UPK3BL1, TPI1, MSRB1, NUDCD3, TXN, PER3, SESN3, BRD8, SMOC1, GNB2, PRDX1, IDH3B, ATP5IF1, SLC7A5, CLDN3, SLC25A11, ARF4, NTN4, PDLIM1, CTTN, GABRE, ECHDC3, ALDH18A1, SLC39A14, CDH13, HDAC1, MXI1, JAM2, COX17, SLC16A3
Column: 12864_2019_5616_MOESM3_ESM.xlsx-ipsi_vs_contra_in_L-Unnamed_0

Genes (35): SLC13A5, TSPAN7, SUSD2, GHR, SMOC1, NPL, PDE2A, PDZK1IP1, ACY1, TIAM2, FABP3, CDH13, IRS2, AGT, CLDN10, CAMK2B, SLC7A5, PLOD1, BPIFB1, KLF11, MGAT3, FBLN5, ADAMTSL1, ROBO2, CLDN11, NTN4, BACH2, PRRG3, PIEZO2, DCHS1, ACP5, MIF, DBI, OBSCN, NXPH3
Column: 12864_2019_5616_MOESM3_ESM.xlsx-top20_ipsi_vs_contra_in_L-Unnamed_1

Genes (476): TARS1, YPEL3, PCDH19, EMILIN1, NREP, KCTD14, KDM4B, MCCC2, ANGEL2, USP53, CSNK1D, ADAP2, RAD21L1, NEMP2, OFD1, GIPC2, CS, RNASE11, UPK3B, PDCD4, GRPEL1, DMXL2, CSMD1, PDPN, NUDT15, HTATIP2, GDPD2, TBATA, ORAI3, SLC46A3, AOX1, EMCN, PLEKHG6, TNS2, JMJD7, TMEM258, BTBD3, TP53I11, CDR2, ACTG1, RBM47, NEIL2, OTOG, ELOVL2, FER1L6, U2AF1, NCEH1, HDHD2, PALM3, MAML3, ACSL3, S100B, TSHZ3, PEG10, S100A12, PPP1R10, CIAO2B, NYNRIN, TMEM106B, FZD10, PLA2G4F, PPM1J, EGLN3, SPIDR, ZBTB47, PALLD, BBC3, CDK19, FAM167A, RHOBTB3, LAMTOR4, SLC25A3, CHDH, DLST, P4HA2, EHD1, SEC31A, FAM3C, GLUL, CHST4, NAA60, ZNF235, EVI2A, HSPB6, OLFML2B, MYOF, SPATA7, AP3B2, FMO1, SMIM3, FAIM, ACAP3, MARCHF2, RCAN2, ZNF827, NWD1, KLC2, SLC50A1, ROM1, RBM5, HIF1A, SLC7A2, ATG9A, VSTM2A, CCDC85B, MTMR1, CAPNS2, MCTP1, BRCA1, USP20, TIAL1, IMPACT, SPCS3, CEMIP2, HEYL, SEC24C, HOOK2, MED4, SEMA3D, GPAM, PRDM1, MYO18A, FAM78A, SERPINF1, RASSF10, TENT5C, URB2, TMEM123, FOSL2, TRIM68, RWDD3, STRBP, MTA2, PCYOX1, SLC5A6, ETFRF1, CEP152, ZBED3, LMO2, ANXA9, TSPYL2, ARHGAP26, CCDC15, MYT1, TSLIG1, CAPN2, ELP4, TOX, PRKAR2A, SELENBP1, MTBP, UROD, ARAP3, TUBA8, DAPL1, NUDT13, RPS6KA5, DNALI1, NES, NDUFA9, SUPT3H, TMEM117, PIK3R5, ETHE1, PHF10, CABLES1, RASEF, PIR, PRICKLE2, INPP5F, SEPHS2, ACSS1, SNTB2, PROM1, HBP1, TTC9, NPC2, PFKFB3, BAZ2A, ARL4A, PYGL, BLOC1S3, SCAND1, INPP5K, SGCE, GRAMD1A, ARHGEF16, SANBR, KDF1, KCNE3, FUT2, NUDT16, SLC10A7, ABCB4, HES6, SLC68A1, DAB2IP, FHOD3, IL20RA, CHST1, C1QTNF2, MITF, KIAA1328, ABCA6, CASTOR1, MPZL2, METTL9, MTPN, TSPAN1, FAT1, DLGAP1, IQGAP1, CXXC5, MAGI3, NGEF, SLC1A3, CST6, FBN2, TIAM1, BCAT1, ATP2A3, AKAP12, KLHL15, ITGB3, NADK, DOLK, SLC12A4, ARMC12, HTRA1, CNTFR, CARMIL3, MYO1B, FAM43A, RASSF3, XPNPEP1, SMAP2, IPO13, FZD5, PPFIA3, YBX3, SPOCK1, GADD45B, TOP1, CGN, JAK1, S1PR1, SLC12A1, PDLIM2, RICTOR, FOXA2, ADAMTS1, CLIP4, N4BP3, TCAF1, MBOAT1, SLC39A8, SCN3A, FHOD1, SIAE, TRPM3, GPR19, MAB21L3, SHF, CYTIP, SLC29A1, GBF1, MKNK1, HMCN1, BICDL1, GIPC1, EFNA1, EIF2AK4, FHDC1, EMB, TRIM59, ITGB2, ZBTB26, PLCH1, ZFP36, EPAS1, GPR157, STAT3, FOXRED2, FBLN1, BDKRB2, AAK1, AFF1, CLEC4E, L3MBTL2, EPC2, AGMO, CCDC136, STRN, NOS2, WASF2, GRAMD1C, PLSCR1, SLC20A1, ADRM1, COX20, PROB1, FANCC, RGSL1, HDAC5, MAP3K19, SIK3, DDAH2, UACA, RBM14, HS2ST1, SF3B5, RIMKLB, TIPARP, FSTL4, HEXIM2, ATP6V0E1, MT1E, SYNGR3, PIP4P1, MDM2, FUS, MAPRE1, ABR, PRPF39, RCAN1, IRF6, KLHL7, BTG2, EREG, USP44, DACH1, CD59, BMP2K, EFNB2, DDIAS, CCDC7, KLHDC10, ZYX, SYNM, KIF2A, XPR1, ACP3, MSH6, ALG8, CPT2, MPDZ, SOX5, SH3PXD2B, GALNT4, QRICH2, PIEZO1, PNPO, MVB12B, PIWIL1, STXBP1, MAGI2, FARSA, SIX4, KLC4, CHD3, DTX4, SSR3, MPP7, ALOX12, DNAH8, HS3ST1, APMAP, ADAMTS15, FBXL3, SLC30A4, KLHDC4, MGAT4B, CHP1, MCM7, GPR37, SLC22A17, CORO1C, MCRIP2, SLC25A42, FSTL1, SNPH, SLC27A3, AP3M1, KCNH3, BCAS3, DHX15, TRPS1, RPS6KA1, MAT2A, PTPN11, CELA1, UNC5D, MMP23B, TBC1D9, IER3, PPEF2, PEX6, STK39, RTN4RL1, PAXBP1, RNASE1, TSHZ1, AK5, VWA2, C5AR2, TSPAN2, CASTOR2, GIPR, NRG2, FADS2, CELSR2, MRPS25, ALCAM, SOX3, PDE3A, SRSF6, PPP2R1A, SCAP, ACAD11, DDX24, LOX, KCNJ11, TMEM243, NOM1, FNBP1, FIGN, RELA, MEX3B, PROX1, SESTD1, NRG3, TRMT6, CUX2, KAT6B, SEC23IP, COQ10B, DNAJC25, MTHFD2, ARRB1, SMIM10, STEAP3, ST8SIA4, TBC1D31, TES, DDX54, PODN, DOCK9, FIS1, CCN1, DHRS3, SIK1, HIGD1A, KCND2, PYROXD2, ADORA2B, LRRK2, GLI4, FMOD, GPHN, FGFR1, ACTR3B, PTPRU, ARHGAP24, ADAMTS16, SCML2, TANC2, STOX1, PLXDC2, MRAS, KIRREL1, ASPHD2, MYRF, SLF2, GCC2, RNF220, EML3
Column: 12864_2019_5616_MOESM3_ESM.xlsx-VENN_lists-non_lactating

Paper: PMC6427878 (part 1 of 2)
